Paper: PMC11191155
Gene lists read by software from the paper's tables and supplementary files (Rummagene). Names were converted to human gene symbols, whatever the organism studied; row order is not kept.

Column: 12911_2024_Article_2578.nxml-Table_2-Gene; 12911_2024_2578_MOESM1_ESM.docx-0-Gene_name; 12911_2024_2578_MOESM3_ESM.xlsx-1_FINAL-Unnamed_1; 12911_2024_2578_MOESM3_ESM.xlsx-1_FINAL-Unnamed_2
Genes (15): ABCA8, ABCC9, AP1M2, C1R, CAPN5, CD37, CELF2, ELMO3, IL7R, ITK, MPDZ, RCSD1, TMPRSS4, TTYH2, ZFP82

Column: 12911_2024_2578_MOESM3_ESM.xlsx-2_DE-Unnamed_1; 12911_2024_2578_MOESM3_ESM.xlsx-2_DE-Unnamed_2
Genes (37): AGRN, CAP1, CDC37, CFL1, CLU, CORO1C, CTSC, CTSD, CTSL, FBLN2, FLNB, FN1, GOLM1, GRN, HSPG2, IGSF8, LAMB1, LAMC1, LGALS1, MSLN, MSN, PA2G4, PHGDH, PLEC, PXDN, RAD23B, RPL12, RPS11, SNX4, SPP1, TALDO1, TIMP2, TKT, TPM3, TPM4, VCAM1, VCP

Column: 12911_2024_2578_MOESM3_ESM.xlsx-3_EXCLU-Unnamed_1; 12911_2024_2578_MOESM3_ESM.xlsx-3_EXCLU-Unnamed_2
Genes (34): ALDH2, CFAP65, COL1A1, COL1A2, COL2A1, CSTB, CTNNA1, CX3CL1, CXCL3, DHX9, EPHA2, EPPK1, ERH, FBXO22, FGG, FSTL1, GREM1, HOOK3, ITM2B, KATNAL2, LECT2, MGAT2, MTHFD1, PSMC4, PTGES3, SEMA3C, SEMA4B, SERPINC1, SLC12A2, SNRPB, STAM, THBS4, TNC, TPGS2

Column: 12911_2024_2578_MOESM4_ESM.docx-1-Gene
Genes (35): ABCA8, ABCC9, AP1M2, C1R, CAPN5, CARD11, CD247, CD37, CD3D, CD79B, CD8A, CELF2, CORO1A, CYTIP, DGKA, ELMO3, GPR171, IKZF1, IL2RG, IL7R, ITGAL, ITK, MPDZ, PTPN22, PTPN7, PTPRC, RCSD1, TMPRSS4, TRAF3IP3, TRAT1, TTYH2, VAV1, WASHC2A, WASHC2C, ZFP82
